Paper: PMC4993686
Source: Rummagene, which extracts columns of genes from supplementary tables. Genes are given as human symbols even where the study used another organism, and not in the table's order.

Column: v1.xml-Table_1-Genes_Enriched_in_Fresh_Cartilage
Genes (15): GALNT14 EPYC IGFBP2 EFEMP1 MUC15 APOB PAK3 MEIOC VCAM1 LTF ZIC5 PAQR4 TENM2 GREM1 ZNF285

Column: v1.xml-Table_1-Unnamed_4
Genes (16): STC1 PLK2 DNAH2 CDC42BPG ATP2B3 PRKCG FOS JUN LDHC LIF PPM1N DUSP2 TMEM72 RHO FOSB ATF3
